Gene lists read by software from the paper's tables and supplementary files (Rummagene). Names were converted to human gene symbols, whatever the organism studied; row order is not kept.

Genes (19): GABRA1 GABRA2 GABRA3 GABRA4 GABRA5 GABRA6 GABRB1 GABRB2 GABRB3 GABRD GABRE GABRG1 GABRG2 GABRG3 GABRP GABRQ GABRR1 GABRR2 GABRR3
Column: fncel-12-00010.nxml--Gene
Caption: The **1**  Common stop and missense SNPs in GABR genes and allele frequencies according the 1,000 genomes databaseGABRA1GABRA2GABRA3GABRA4GABRA5GABRA6GABRB1GABRB2GABRB3GABRG1GABRG2GABRG3GABRDGABREGABRPGABRQGABRR1GABRR2GABRR3

Genes (10): GABRA4 GABRA6 GABRB3 GABRE GABRG2 GABRP GABRQ GABRR1 GABRR2 GABRR3
Column: fncel-12-00010.nxml--Genotypes; fncel-12-00010.nxml--Unnamed_0

Paper: PMC5797743
